Paper: PMC5366179
Gene lists read by software from the paper's tables and supplementary files (Rummagene). Names were converted to human gene symbols, whatever the organism studied; row order is not kept.

Column: 12539_2017_Article_216.nxml--Class
Caption: The cross validation results in detail are presented in Tables 9 and **10**  Prediction table with cross validation results for the novel proposed analysis pipeline data for leukaemia subgroupsNovel approach cross validationC1C2C3C4C5C6C7C8C9C10C11C12C13C14C15C16C17C18
Genes (11): BBS9, C12orf57, C2, C3, C4A, C5, C6, C7, C9, PLAC8, SUPT20H

Column: 12539_2017_216_MOESM2_ESM.xlsx-ALL-SYMBOL
Caption: Supplementary material 2 (XLSX 15 kb)
Genes (36): ACSL5, ADRB2, AJAP1, AMH, ARID2, CA6, CCL17, COLQ, EIPR1, EMP2, FAM120A, FAM174A, GLDC, GTF2H4, KCNA5, KCNK12, LARGE1, MED30, MGMT, MPC1, MSX1, MTF2, MYRIP, NRXN3, OCEL1, PDGFA, RGMA, RNF138, SEMA3F, SLC7A3, USP6NL, VAT1L, VEZF1, WFS1, ZBTB33, ZCCHC14

Column: 12539_2017_216_MOESM2_ESM.xlsx-AML-SYMBOL
Caption: Supplementary material 2 (XLSX 15 kb)
Genes (50): AGT, BABAM2, BCKDHB, BNIP3, CAB39, CD99L2, CEP192, CLSTN2, COMMD3, COPG1, COPZ2, DERA, ECH1, ECPAS, EGLN1, FANK1, FOXC1, GABRE, GSTM4, HIC1, IL4I1, LAYN, LTN1, LY6G5C, MERTK, NEDD9, NEK7, NICOL1, PHLDA1, PPIB, PRODH, PSMB9, RBFOX3, REEP6, RIPK2, RPS6KA4, RTL5, SELENON, SHD, SHOC2, SLC52A2, SMAP1, SOCS3, TIMELESS, TMED1, TMED3, TMEM147, TPPP, USO1, VPS36

Column: 12539_2017_216_MOESM2_ESM.xlsx-CLL-SYMBOL
Caption: Supplementary material 2 (XLSX 15 kb)
Genes (61): AASDH, ABCD3, ABR, ANO9, ARFGAP3, ARRDC3, ASTE1, ATXN10, B3GLCT, BRD10, C5orf63, CARMIL1, CD38, CENPU, CMC2, CNTNAP2, CRKL, DBNDD1, DEMA1, DICER1, FBXO2, FBXO45, FCGR2B, FDPS, GLS, GNG8, HADH, HERC4, IDH2, IFT25, IKBKB, ITGB1BP1, KLHDC9, LRRC20, LSM4, LZIC, MAP3K7, MRPL48, NOL4L, NUDT21, PACSIN2, PIM2, PMS1, POGLUT3, POLK, POPDC2, RELL1, SCYL3, SEC61G, SHISA5, SKP2, SLAMF6, SLC1A4, SMTN, SOS1, SRBD1, TMEM80, TMEM87B, TPRKB, WDR53, ZNF786

Column: 12539_2017_216_MOESM2_ESM.xlsx-CML-SYMBOL
Caption: Supplementary material 2 (XLSX 15 kb)
Genes (45): ARR3, C1orf94, CCK, CDK19, CFAP276, CNOT9, COX11, COX6B2, CTNNA3, CYP17A1, DDX19A, FAM171A2, GARIN3, GLRA2, GPATCH4, GUCA2A, IFRD1, IL6, ISL2, KRTAP10-11, KRTAP13-1, LEO1, LRRC47, MXRA8, NKAIN3, NT5C2, PLAAT4, POLR2D, PON3, PPP1R1B, PPP3CA, PRB4, RAF1, RDH16, RFPL3, RPGR, RPGRIP1, RSPH6A, SELENOF, SOD3, SPRY3, TEX101, TTL, UCN3, VIT

Column: 12539_2017_216_MOESM4_ESM.xlsx-signature-SYMBOL
Caption: Supplementary material 4 (XLSX 7 kb)
Genes (33): ADSS2, AGAP6, AGAP9, ALDH2, ARHGEF9, C1orf21, CAPN3, CBFB, CTSE, FOXO1, GPX1, HCCS, HMGCS1, INSR, KCNJ12, KCNJ18, MED13L, MEIS1, MLEC, MTCL2, NGLY1, PCLAF, PTPN18, SBK1, SCML1, SEC61A1, SETBP1, SLC15A2, SPATA7, THOC5, TMEM39A, UBN1, ZNF277
